Paper: PMC4407865
Source: Rummagene, which extracts columns of genes from supplementary tables. Genes are given as human symbols even where the study used another organism, and not in the table's order.

Column: db141497.nxml--Gene_of_interest
Caption: Cox regression analysis (n = 5,164), all except C14orf64 remained significant (P < 0.05) (**Table 6**)  Multiple Cox regression analysis including the factors that showed significant associations to T1D when analyzed univariatelyPTPN22CCR5INSERBB3SH2B3C14orf64CTSH
Genes (33): C1QTNF6, CCR5, CCR7, CD226, CD69, CENPW, CLEC16A, COBL, CTLA4, CTRB2, CTSH, ERBB3, GLIS3, HORMAD2, IL10, IL2, IL27, IL2RA, IL7R, INS, PGM1, PRKCQ, PRKD2, PTPN2, PTPN22, RGS1, RNLS, SH2B3, SIRPG, SKAP2, TAGAP, TNFAIP3, UBASH3A

Column: db141497.nxml--Gene
Genes (6): CCR5, CTSH, ERBB3, INS, PTPN22, SH2B3
